Source: Rummagene, which extracts columns of genes from supplementary tables. Genes are given as human symbols even where the study used another organism, and not in the table's order.

Genes (18): PARP6, ZC3HAV1, PARP2, PARP10, PARP4, TNKS, PARP8, TNKS2, PARP12, PARP11, PARP15, PARP14, PARP3, PARP9, TIPARP, PARP1, PTPN11, PARP16
Column: jvi.01298-25-s0001.docx-0-Gene_Name

Paper: PMC12548432
